Paper: PMC10015223
Gene lists read by software from the paper's tables and supplementary files (Rummagene). Names were converted to human gene symbols, whatever the organism studied; row order is not kept.

Column: can-22-1444_supplementary_data_2_suppsd2.xlsx-DESeq2_Context1_2-GeneID; can-22-1444_supplementary_data_2_suppsd2.xlsx-RT4-FOXA1_peaks_Context1_2-Gene_Name; can-22-1444_supplementary_data_2_suppsd2.xlsx-K2-ATF3_peaks_Context1_2-Gene_Name
Caption: ATF3 target genes downregulated in K2 that harbor FOXA1 peaks in RT4  Click here for additional data file
Genes (1046): AASS, ABCA4, ABCB11, ABCC3, ABCC8, ABCG2, ABHD11, ABHD3, ABHD4, ACADM, ACHE, ACKR2, ACOXL, ACTG2, ADAM20, ADAMTS1, ADAMTS5, ADCY2, ADGRF1, ADGRF5, ADGRG2, AGR2, AGTR1, AHCYL1, AIM2, AIRIM, AKAP19, AKAP6, AKR1C3, AKT3, ALAS1, ALDH1A2, ALDH1L1, ALDH2, ALDH3A1, ALDH7A1, ALOX5, AMN, AMN1, AMOT, ANK1, ANKRD12, ANKRD29, ANTXR2, ANXA3, ANXA5, AP4S1, ARFGAP3, ARFGEF3, ARHGAP25, ARHGAP28, ARHGAP29, ARHGAP5, ARHGAP6, ARHGEF2, ARHGEF3, ARHGEF6, ARK2C, ARL15, ARNT, ARRB1, ARSG, ASMT, ASNS, ASPH, ATF3, ATG10, ATP2B1, ATP6V0B, ATP6V1C1, ATP7B, ATP8B1, ATP8B2, ATP8B4, ATP9A, ATXN1, ATXN7, AUTS2, AZIN1, B3GALT5, B4GALNT2, B4GALNT3, BACH2, BAG1, BANK1, BCAT2, BCL2, BCL6, BFSP1, BICC1, BICDL1, BIRC3, BLTP3A, BMERB1, BMP3, BMP4, BMPR1B, BNC2, BPIFA2, BPIFB1, BSN, BTG2, C12orf56, C14orf132, C17orf67, C18orf32, C2CD4A, C2orf72, C4BPA, C5, C8orf33, CA10, CA8, CAAP1, CABLES1, CACNA2D1, CACNB4, CACUL1, CADPS2, CAPN13, CAPN3, CAPN8, CASP10, CASR, CAT, CATSPERB, CATSPERE, CBX7, CC2D1B, CCBE1, CCDC107, CCDC180, CCDC57, CCDC68, CCDC92, CCL20, CCN3, CCNJL, CCPG1, CCSER1, CD101, CD163L1, CD2AP, CD55, CDC14A, CDC42BPA, CDC50B, CDCA7L, CDH2, CDK16, CDKN1B, CDKN2C, CDON, CDYL2, CELSR1, CEMIP2, CENPV, CEP85L, CERK, CFAP43, CFAP92, CHAC1, CHDH, CHKA, CHN1, CHN2, CHRNA7, CIMAP3, CLCN1, CLDN3, CLDN4, CLEC18B, CLIC6, CLINT1, CLIP4, CLK1, CLMN, CLUL1, CLYBL, CMC2, CMYA5, CNIH3, CNKSR3, CNRIP1, CNTLN, CNTN3, COL24A1, COL6A3, COL9A2, COLEC12, COLGALT2, COP1, CP, CPAMD8, CPD, CPEB2, CPEB3, CPED1, CPNE8, CPPED1, CPT1A, CRABP1, CRACDL, CREB3L1, CREB3L3, CREBRF, CRHR1, CRIP3, CRYZ, CSDE1, CSRNP1, CTH, CTIF, CTNNA2, CTSH, CUBN, CUEDC1, CXCL17, CYB5A, CYP39A1, CYP3A4, CYP3A43, CYP3A7, CYP3A7-CYP3A51P, DAPK2, DCAF1, DCAF11, DCLK1, DCLK2, DCP1A, DDIT4, DDR2, DDX59, DEFB1, DEGS2, DENND1B, DENND3, DENND4C, DENND5B, DEPP1, DEPTOR, DIRAS2, DIXDC1, DMAC1, DNAAF11, DNAH5, DNAJB9, DNAJC12, DNAJC6, DNHD1, DOCK4, DOCK8, DORIP1, DPP10, DPYSL2, DR1, DRAM1, DRC11, DRD1, DTNB, DUSP1, DUSP4, EDEM1, EEF1A1, EEF1D, EEF1E1, EEPD1, EFNA1, EFNA5, EFNB2, EGR2, EIF4A2, ELF3, ELFN2, EMC2, EMILIN2, EML5, ENAH, ENPP1, ENPP5, ENTPD5, ENTPD6, EPB41, EPB41L1, EPB41L4A, EPB41L5, EPHA10, EPHX1, EPM2AIP1, EPS8L3, ERBB4, ERMP1, ERN1, ERN2, ERO1B, ESR1, ESRP1, ESRRG, ETFBKMT, ETS1, EVA1C, EXOC6, EXPH5, EYA4, EZH1, FAAH, FAM110B, FAM120C, FAM162A, FAM167A, FAM174B, FAM177A1, FAM43A, FAM78B, FAT4, FBXO10, FBXO25, FBXO32, FBXO9, FCGBP, FER1L6, FERMT2, FEZF1, FFAR4, FGD3, FHIT, FIBCD1, FMOD, FOCAD, FOS, FOXA1, FOXL2NB, FOXN3, FOXP2, FRAT1, FRAT2, FRK, FRMD5, FRRS1, FRY, FUT8, FYB2, FYCO1, FZD4, GAB2, GADD45B, GADD45G, GALM, GATA6, GATM, GBP2, GCLC, GCLM, GCNT1, GCNT2, GCNT3, GDF15, GFPT1, GJA5, GJB7, GLDC, GLDN, GLI1, GLUL, GMDS, GMPPB, GNA14, GNE, GNG4, GOLGA4, GOLM1, GOLPH3L, GPAT3, GPATCH8, GPD1L, GPR146, GPR37, GPRC5A, GPRC5C, GPX2, GRAMD4, GRB14, GSDMC, GSR, GSTA1, GTF2IRD2, GTF3A, HBP1, HDAC9, HDHD3, HEATR5A, HECTD1, HERC1, HGFAC, HHAT, HHEX, HIVEP3, HLA-B, HMBOX1, HNF4G, HOMER2, HOXA13, HOXB6, HS2ST1, HS3ST5, HSPA1B, HSPA2, HSPA9, HSPB1, HYKK, IER2, IER3, IFRD1, IFT25, IGF1, IGFBP5, IGFL4, IGSF11, IL1R1, IL1RAPL2, ILDR1, IMPG1, IMPG2, INSIG1, INSR, IP6K3, IQSEC1, IRAK3, IRS4, ISG20, ISY1-RAB43, ITGBL1, ITPK1, JADE1, JMY, JPH1, JUNB, KANK4, KCNE3, KCNH5, KCNK5, KCNU1, KDM4A, KDM4C, KHDRBS3, KIAA0319, KIAA0319L, KIF13B, KLF15, KLF2, KLF6, KLHDC7B, KLHL29, KLHL35, LACTB, LAMB4, LBR, LDB3, LGALS3, LGR5, LHX4, LHX9, LIFR, LIMCH1, LIMD1, LLGL2, LMAN1, LONRF2, LONRF3, LOX, LOXL1, LPCAT3, LPIN1, LPIN2, LRATD2, LRCH2, LRRC2, LRRC37A3, LRRC8D, LRRN2, LURAP1L, LUZP2, LXN, LY9, MAF1, MAFF, MAGIX, MAL2, MAN1A1, MAN1A2, MANF, MAOA, MAP2, MAP3K14, MB, MB21D2, MBIP, MBOAT1, MCF2L2, MCIDAS, MCOLN3, MCTP1, MDM4, ME1, MEF2C, MEF2D, MEGF9, METTL18, METTL4, MFSD6L, MGAM, MGAM2, MGAT4A, MIA2, MIA3, MIB1, MIPOL1, MISP, MITF, MLLT3, MLPH, MMD, MOAP1, MPEG1, MPP1, MROH2A, MRPS15, MRPS28, MST1R, MTFR1, MTHFD2, MUC1, MUC3A, MUC4, MUTYH, MYLIP, MYLK, MYO16, MYO18A, MYO18B, MYO5C, MYO6, MYRFL, MYRIP, NAALADL2, NALCN, NALF1, NAV3, NBEA, NBEAL1, NDUFAF3, NEBL, NEDD4L, NEDD9, NEK4, NEK9, NETO1, NEU1, NFE2L1, NFKBIZ, NFX1, NHSL3, NIM1K, NKAIN1, NKAIN3, NKX2-1, NLGN1, NOVA1, NPAS3, NPC1, NPIPA3, NPM2, NPNT, NR1D1, NR2E1, NR2F1, NR2F2, NR3C2, NR4A2, NRF1, NRG1, NRG3, NRG4, NRK, NRL, NRP1, NRP2, NRSN2, NRXN3, NSMCE2, NT5DC3, NT5M, NTN4, NTRK2, NUCB2, NUDT4, NUP88, NUPR1, NUTM2A, NWD1, NXPH4, OCLN, OGT, OMA1, ONECUT2, OSBP2, OSR1, OSR2, OTULINL, OVCH1, OVOL2, OXTR, P2RX4, P3H2, PABPC3, PACRG, PAIP1, PAPPA, PAPPA2, PAPSS2, PARD3B, PATJ, PAX6, PAX8, PAX9, PBRM1, PBX4, PCDH17, PCDH18, PCDHAC2, PCLO, PCMTD1, PDE1A, PDE4B, PDE7A, PDE7B, PDE8A, PDGFC, PDGFRL, PDLIM3, PDP1, PELI2, PER2, PEX19, PGM2L1, PGM3, PHACTR1, PHACTR4, PHF21B, PHF3, PHGDH, PHIP, PHOSPHO2, PHTF2, PIAS1, PIEZO2, PIK3R1, PIK3R3, PIP5K1B, PITX2, PKIB, PLA2G6, PLEK, PLEKHH2, PLEKHS1, PLIN2, PLLP, PLPBP, PLS1, PMAIP1, PNMA2, PNPLA1, PNRC1, POLN, POMK, POPDC1, POU3F2, PPARGC1A, PPIB, PPM1E, PPP1R11, PPP1R15A, PPP1R15B, PPP1R3C, PPP2CB, PPP3CC, PRDX1, PRKAA2, PRKAR2B, PRKCD, PRKD1, PRKG2, PRKN, PROX1, PRR15L, PRR3, PRSS3, PRTG, PRUNE2, PTCHD1, PTGER2, PTGER4, PTGR1, PTP4A2, PTPRG, PTPRH, PTX3, PUM3, PYGO1, PZP, QTMAN, RAB27A, RAB40B, RAB8B, RALGPS2, RANBP6, RAPGEF4, RAPH1, RARB, RARRES1, RASGEF1A, RASSF6, RB1CC1, RBM47, RBP4, RCAN1, RFX3, RGS16, RGS6, RHOBTB2, RHOU, RILP, RILPL2, RIT1, RNASE6, RND3, RNF103, RNF115, RNF125, RNF144B, RNF180, RNF24, RNF38, RNF43, ROBO1, ROCK1, ROR1, RORA, RPL15, RPL21, RPL22L1, RPL30, RPL32, RPL5, RPRM, RPS27L, RPS29, RPS6, RPS6KA5, RRAGC, RSBN1, RSL24D1, RUNX1T1, SACK1A, SAYSD1, SCAND3, SCARA5, SCMH1, SCN11A, SCN8A, SEL1L3, SELENBP1, SELENOK, SEMA3C, SEMA6D, SERPINB1, SESN2, SESTD1, SETBP1, SETD5, SFMBT1, SFMBT2, SGPP1, SH3GL2, SHISA5, SHISA9, SHROOM1, SHTN1, SIM1, SIM2, SIRT5, SIX1, SIX2, SIX4, SKOR1, SLC12A2, SLC16A14, SLC16A7, SLC19A2, SLC1A1, SLC25A25, SLC25A29, SLC25A36, SLC25A52, SLC26A5, SLC26A7, SLC26A9, SLC27A2, SLC28A1, SLC28A3, SLC34A2, SLC35A3, SLC35F6, SLC43A1, SLC44A5, SLC45A4, SLC4A4, SLC5A7, SLC60A1, SLC6A13, SLC6A9, SLC7A11, SLC9A7, SLCO4C1, SLIT2, SLITRK6, SMCHD1, SMDT1, SMIM14, SMIM19, SMIM23, SMIM31, SNCAIP, SNED1, SNRK, SNRPN, SNTB1, SNX16, SNX2, SOCS3, SOD2, SORBS1, SORBS2, SORBS3, SOX13, SOX2, SOX9, SP8, SP9, SPATA12, SPINK1, SPIRE1, SPIRE2, SPPL2A, SPRY1, SPRY3, SRD5A2, SRGAP2, SRGAP2B, SRGAP2C, SSBP2, SSR1, ST3GAL1, ST6GAL1, ST6GALNAC1, ST7L, STARD13, STBD1, STC2, STEAP1, STIMATE-MUSTN1, STK17B, STK39, STK40, STOM, STON1-GTF2A1L, STRA6, STXBP5, SUCO, SULT1C2, SULT2B1, SUPT3H, SYBU, SYDE2, SYNE2, SYT14, SYT16, SYT9, SYTL2, TAB2, TBC1D2B, TBC1D5, TBL1X, TBXAS1, TC2N, TCAIM, TCEA1, TCF24, TEF, TENM4, TESK2, TEX22, TEX35, TFF1, TGFB3, TGFBR3, THBS1, THRB, THSD7A, TIPRL, TLCD5, TLE1, TM2D3, TM4SF1, TM4SF18, TMC1, TMC5, TMCC3, TMED10, TMEM125, TMEM170B, TMEM205, TMEM232, TMEM238L, TMEM260, TMEM45B, TMEM47, TMEM59, TMEM61, TMEM63A, TMEM87A, TMPRSS2, TMTC1, TNFRSF10A, TNFRSF10D, TNFRSF11A, TNFRSF19, TNK2, TOB1, TOGARAM1, TOP6BL, TOX, TOX2, TPCN1, TPH1, TPPP, TRAPPC6B, TRIB3, TRIL, TRIM2, TRIM23, TRIM31, TRIM69, TRIQK, TRMT5, TRPM6, TRPM8, TSNARE1, TSPAN12, TSPAN15, TSPAN5, TTC39B, TTC6, TUBB6, TUBE1, TXNL1, TXNRD1, TYW2, UAP1, UBAP1, UBE2E2, UBE2R2, UGCG, UGDH, UGP2, UHRF2, UNC5B, UQCC2, USH2A, USP54, UTP14C, VASH1, VEGFA, VEGFC, VILL, VNN2, VTCN1, VWA3A, WASL, WDR25, WDR45B, WDR48, WDR89, WDSUB1, WNK2, WNK3, WNT5A, WNT5B, WWP1, XBP1, XDH, XRN1, ZBTB10, ZBTB18, ZC3H6, ZCCHC24, ZCWPW2, ZDBF2, ZDHHC1, ZDHHC11B, ZFAND3, ZFP14, ZFP3, ZFP36, ZFP36L1, ZFYVE26, ZFYVE28, ZFYVE9, ZHX2, ZKSCAN8, ZNF160, ZNF251, ZNF253, ZNF254, ZNF281, ZNF292, ZNF318, ZNF320, ZNF322, ZNF397, ZNF550, ZNF573, ZNF594, ZNF608, ZNF610, ZNF619, ZNF678, ZNF70, ZNF717, ZNF737, ZNF91, ZSCAN18, ZSCAN23, ZSWIM5, ZXDA, ZXDB

Column: can-22-1444_supplementary_data_2_suppsd2.xlsx-RT4-FOXA1_peaks_Context1_2-Nearest_Ensembl; can-22-1444_supplementary_data_2_suppsd2.xlsx-K2-ATF3_peaks_Context1_2-Nearest_Ensembl
Caption: ATF3 target genes downregulated in K2 that harbor FOXA1 peaks in RT4  Click here for additional data file
Genes (1043): AASS, ABCA4, ABCB11, ABCC3, ABCC8, ABCG2, ABHD11, ABHD3, ABHD4, ACADM, ACHE, ACKR2, ACOXL, ACTG2, ADAM20, ADAMTS1, ADAMTS5, ADCY2, ADGRF1, ADGRF5, ADGRG2, AGR2, AGTR1, AHCYL1, AIM2, AIRIM, AKAP19, AKAP6, AKR1C3, AKT3, ALAS1, ALDH1A2, ALDH1L1, ALDH2, ALDH3A1, ALDH7A1, ALOX5, AMN, AMN1, AMOT, ANK1, ANKRD12, ANKRD29, ANTXR2, ANXA3, ANXA5, AP4S1, ARFGAP3, ARFGEF3, ARHGAP25, ARHGAP28, ARHGAP29, ARHGAP5, ARHGAP6, ARHGEF2, ARHGEF3, ARHGEF6, ARK2C, ARL15, ARNT, ARRB1, ARSG, ASMT, ASNS, ASPH, ATF3, ATG10, ATP2B1, ATP6V0B, ATP6V1C1, ATP7B, ATP8B1, ATP8B2, ATP8B4, ATP9A, ATXN1, ATXN7, AUTS2, AZIN1, B3GALT5, B4GALNT2, B4GALNT3, BACH2, BAG1, BANK1, BCAT2, BCL2, BCL6, BFSP1, BICC1, BICDL1, BIRC3, BLTP3A, BMERB1, BMP3, BMP4, BMPR1B, BNC2, BPIFA2, BPIFB1, BSN, BTG2, C12orf56, C14orf132, C17orf67, C18orf32, C2CD4A, C2orf72, C4BPA, C5, C8orf33, CA10, CA8, CAAP1, CABLES1, CACNA2D1, CACNB4, CACUL1, CADPS2, CAPN13, CAPN3, CAPN8, CASP10, CASR, CAT, CATSPERB, CATSPERE, CBX7, CC2D1B, CCBE1, CCDC107, CCDC180, CCDC57, CCDC68, CCDC92, CCL20, CCN3, CCNJL, CCPG1, CCSER1, CD101, CD163L1, CD2AP, CD55, CDC14A, CDC42BPA, CDC50B, CDCA7L, CDH2, CDK16, CDKN1B, CDKN2C, CDON, CDYL2, CELSR1, CEMIP2, CENPV, CEP85L, CERK, CFAP43, CFAP92, CHAC1, CHDH, CHKA, CHN1, CHRNA7, CIMAP3, CLCN1, CLDN3, CLDN4, CLEC18B, CLIC6, CLINT1, CLIP4, CLK1, CLMN, CLUL1, CLYBL, CMC2, CMYA5, CNIH3, CNKSR3, CNRIP1, CNTLN, CNTN3, COL24A1, COL6A3, COL9A2, COLEC12, COLGALT2, COP1, CP, CPAMD8, CPD, CPEB2, CPEB3, CPED1, CPNE8, CPPED1, CPT1A, CRABP1, CRACDL, CREB3L1, CREB3L3, CREBRF, CRHR1, CRIP3, CRYZ, CSDE1, CSRNP1, CTH, CTIF, CTNNA2, CTSH, CUBN, CUEDC1, CXCL17, CYB5A, CYP39A1, CYP3A4, CYP3A43, CYP3A7, CYP3A7-CYP3A51P, DAPK2, DCAF1, DCAF11, DCLK1, DCLK2, DCP1A, DDIT4, DDR2, DDX59, DEFB1, DEGS2, DENND1B, DENND3, DENND4C, DENND5B, DEPP1, DEPTOR, DIRAS2, DIXDC1, DMAC1, DNAAF11, DNAH5, DNAJB9, DNAJC12, DNAJC6, DNHD1, DOCK4, DOCK8, DORIP1, DPP10, DPYSL2, DR1, DRAM1, DRC11, DRD1, DTNB, DUSP1, DUSP4, EDEM1, EEF1A1, EEF1D, EEF1E1, EEPD1, EFNA1, EFNA5, EFNB2, EGR2, EIF4A2, ELF3, ELFN2, EMC2, EMILIN2, EML5, ENAH, ENPP1, ENPP5, ENTPD5, ENTPD6, EPB41, EPB41L1, EPB41L4A, EPB41L5, EPHA10, EPHX1, EPM2AIP1, EPS8L3, ERBB4, ERMP1, ERN1, ERN2, ERO1B, ESR1, ESRP1, ESRRG, ETFBKMT, ETS1, EVA1C, EXOC6, EXPH5, EYA4, EZH1, FAAH, FAM110B, FAM120C, FAM162A, FAM167A, FAM174B, FAM177A1, FAM43A, FAM78B, FAT4, FBXO10, FBXO25, FBXO32, FBXO9, FER1L6, FERMT2, FEZF1, FFAR4, FGD3, FHIT, FIBCD1, FMOD, FOCAD, FOS, FOXA1, FOXL2NB, FOXN3, FOXP2, FRAT1, FRAT2, FRK, FRMD5, FRRS1, FRY, FUT8, FYB2, FYCO1, FZD4, GAB2, GADD45B, GADD45G, GALM, GATA6, GATM, GBP2, GCLC, GCLM, GCNT1, GCNT2, GCNT3, GDF15, GFPT1, GJA5, GJB7, GLDC, GLDN, GLI1, GLUL, GMDS, GMPPB, GNA14, GNE, GNG4, GOLGA4, GOLM1, GOLPH3L, GPAT3, GPATCH8, GPD1L, GPR146, GPR37, GPRC5A, GPRC5C, GPX2, GRAMD4, GRB14, GSDMC, GSR, GSTA1, GTF2IRD2, GTF3A, HBP1, HDAC9, HDHD3, HEATR5A, HECTD1, HERC1, HGFAC, HHAT, HHEX, HIVEP3, HLA-B, HMBOX1, HNF4G, HOMER2, HOXA13, HOXB6, HS2ST1, HS3ST5, HSPA1B, HSPA2, HSPA9, HSPB1, HYKK, IER2, IER3, IFRD1, IFT25, IGF1, IGFBP5, IGFL4, IGSF11, IL1R1, IL1RAPL2, ILDR1, IMPG1, IMPG2, INSIG1, INSR, IP6K3, IQSEC1, IRAK3, IRS4, ISG20, ISY1-RAB43, ITGBL1, ITPK1, JADE1, JMY, JPH1, JUNB, KANK4, KCNE3, KCNH5, KCNK5, KCNU1, KDM4A, KDM4C, KHDRBS3, KIAA0319, KIAA0319L, KIF13B, KLF15, KLF2, KLF6, KLHDC7B, KLHL29, KLHL35, LACTB, LAMB4, LBR, LDB3, LGALS3, LGR5, LHX4, LHX9, LIFR, LIMCH1, LIMD1, LLGL2, LMAN1, LONRF2, LONRF3, LOX, LOXL1, LPCAT3, LPIN1, LPIN2, LRATD2, LRCH2, LRRC2, LRRC37A3, LRRC8D, LRRN2, LURAP1L, LUZP2, LXN, LY9, MAF1, MAFF, MAGIX, MAL2, MAN1A1, MAN1A2, MANF, MAOA, MAP2, MAP3K14, MB, MB21D2, MBIP, MBOAT1, MCF2L2, MCIDAS, MCOLN3, MCTP1, MDM4, ME1, MEF2C, MEF2D, MEGF9, METTL18, METTL4, MFSD6L, MGAM, MGAM2, MGAT4A, MIA2, MIA3, MIB1, MIPOL1, MISP, MITF, MLLT3, MLPH, MMD, MOAP1, MPEG1, MPP1, MROH2A, MRPS15, MRPS28, MST1R, MTFR1, MTHFD2, MUC1, MUC3A, MUC4, MUTYH, MYLIP, MYLK, MYO16, MYO18B, MYO5C, MYO6, MYRFL, MYRIP, NAALADL2, NALCN, NALF1, NAV3, NBEA, NBEAL1, NDUFAF3, NEBL, NEDD4L, NEDD9, NEK4, NEK9, NETO1, NEU1, NFE2L1, NFKBIZ, NFX1, NHSL3, NIM1K, NKAIN1, NKAIN3, NKX2-1, NLGN1, NOVA1, NPAS3, NPC1, NPIPA3, NPM2, NPNT, NR1D1, NR2E1, NR2F1, NR2F2, NR3C2, NR4A2, NRF1, NRG1, NRG3, NRG4, NRK, NRL, NRP1, NRP2, NRSN2, NRXN3, NSMCE2, NT5DC3, NT5M, NTN4, NTRK2, NUCB2, NUDT4, NUP88, NUPR1, NUTM2A, NWD1, NXPH4, OCLN, OGT, OMA1, ONECUT2, OSBP2, OSR1, OSR2, OTULINL, OVCH1, OVOL2, OXTR, P2RX4, P3H2, PABPC3, PACRG, PAIP1, PALS2, PAPPA, PAPPA2, PAPSS2, PARD3B, PATJ, PAX6, PAX8, PAX9, PBRM1, PBX4, PCDH17, PCDH18, PCDHAC2, PCLO, PCMTD1, PDE1A, PDE4B, PDE7A, PDE7B, PDE8A, PDGFC, PDGFRL, PDLIM3, PDP1, PELI2, PER2, PEX19, PGM2L1, PGM3, PHACTR1, PHACTR4, PHF21B, PHF3, PHGDH, PHIP, PHOSPHO2, PHTF2, PIAS1, PIEZO2, PIK3R1, PIK3R3, PIP5K1B, PITX2, PKIB, PLA2G6, PLEK, PLEKHH2, PLEKHS1, PLIN2, PLLP, PLPBP, PLS1, PMAIP1, PNMA2, PNPLA1, PNRC1, POLN, POMK, POPDC1, POU3F2, PPARGC1A, PPIB, PPM1E, PPP1R11, PPP1R15A, PPP1R15B, PPP1R3C, PPP2CB, PPP3CC, PRDX1, PRKAA2, PRKAR2B, PRKCD, PRKD1, PRKG2, PRKN, PROX1, PRR15L, PRR3, PRSS3, PRTG, PRUNE2, PTCHD1, PTGER2, PTGER4, PTGR1, PTP4A2, PTPRG, PTPRH, PTX3, PUM3, PYGO1, PZP, QTMAN, RAB27A, RAB40B, RAB8B, RALGPS2, RANBP6, RAPGEF4, RAPH1, RARB, RARRES1, RASGEF1A, RASSF6, RB1CC1, RBM47, RBP4, RCAN1, RFX3, RGS16, RGS6, RHOBTB2, RHOU, RILP, RILPL2, RIT1, RNASE6, RND3, RNF103, RNF115, RNF125, RNF144B, RNF180, RNF24, RNF38, RNF43, ROBO1, ROCK1, ROR1, RORA, RPL15, RPL21, RPL22L1, RPL30, RPL32, RPL5, RPRM, RPS27L, RPS29, RPS6, RPS6KA5, RRAGC, RSBN1, RSL24D1, RUNX1T1, SACK1A, SAYSD1, SCAND3, SCARA5, SCMH1, SCN11A, SCN8A, SEL1L3, SELENBP1, SELENOK, SEMA3C, SEMA6D, SERPINB1, SESN2, SESTD1, SETBP1, SETD5, SFMBT1, SFMBT2, SGPP1, SH3GL2, SHISA5, SHISA9, SHROOM1, SHTN1, SIM1, SIM2, SIRT5, SIX1, SIX2, SIX4, SKOR1, SLC12A2, SLC16A14, SLC16A7, SLC19A2, SLC1A1, SLC25A25, SLC25A29, SLC25A36, SLC25A52, SLC26A5, SLC26A7, SLC26A9, SLC27A2, SLC28A1, SLC28A3, SLC34A2, SLC35A3, SLC35F6, SLC43A1, SLC44A5, SLC45A4, SLC4A4, SLC5A7, SLC60A1, SLC6A13, SLC6A9, SLC7A11, SLC9A7, SLCO4C1, SLIT2, SLITRK6, SMCHD1, SMDT1, SMIM14, SMIM19, SMIM23, SMIM31, SNCAIP, SNED1, SNRK, SNRPN, SNTB1, SNX16, SNX2, SOCS3, SORBS1, SORBS2, SORBS3, SOX13, SOX2, SOX9, SP8, SP9, SPATA12, SPINK1, SPIRE1, SPIRE2, SPPL2A, SPRY1, SPRY3, SRD5A2, SRGAP2, SRGAP2B, SRGAP2C, SSBP2, SSR1, ST3GAL1, ST6GAL1, ST6GALNAC1, ST7L, STARD13, STBD1, STC2, STEAP1, STIMATE-MUSTN1, STK17B, STK39, STK40, STOM, STON1-GTF2A1L, STRA6, STXBP5, SUCO, SULT1C2, SULT2B1, SUPT3H, SYBU, SYDE2, SYNE2, SYT14, SYT16, SYT9, SYTL2, TAB2, TBC1D2B, TBC1D5, TBL1X, TBXAS1, TC2N, TCAIM, TCEA1, TCF24, TEF, TENM4, TESK2, TEX22, TEX35, TFF1, TGFB3, TGFBR3, THBS1, THRB, THSD7A, TIPRL, TLCD5, TLE1, TM2D3, TM4SF1, TM4SF18, TMC1, TMC5, TMCC3, TMED10, TMEM125, TMEM170B, TMEM205, TMEM232, TMEM238L, TMEM260, TMEM45B, TMEM47, TMEM59, TMEM61, TMEM63A, TMEM87A, TMPRSS2, TMTC1, TNFRSF10A, TNFRSF10D, TNFRSF11A, TNFRSF19, TNK2, TOB1, TOGARAM1, TOP6BL, TOX, TOX2, TPCN1, TPH1, TPPP, TRAPPC6B, TRIB3, TRIL, TRIM2, TRIM23, TRIM31, TRIM69, TRIQK, TRMT5, TRPM6, TRPM8, TSNARE1, TSPAN12, TSPAN15, TSPAN5, TTC39B, TTC6, TUBB6, TUBE1, TXNL1, TXNRD1, TYW2, UAP1, UBAP1, UBE2E2, UBE2R2, UGCG, UGDH, UGP2, UHRF2, UNC5B, UQCC2, USH2A, USP54, UTP14C, VASH1, VEGFA, VEGFC, VILL, VNN2, VTCN1, VWA3A, WASL, WDR25, WDR45B, WDR48, WDR89, WDSUB1, WNK2, WNK3, WNT5A, WNT5B, WWP1, XBP1, XDH, XRN1, ZBTB10, ZBTB18, ZC3H6, ZCCHC24, ZCWPW2, ZDBF2, ZDHHC1, ZDHHC11B, ZFAND3, ZFP14, ZFP3, ZFP36, ZFP36L1, ZFYVE26, ZFYVE28, ZFYVE9, ZHX2, ZKSCAN8, ZNF160, ZNF251, ZNF253, ZNF254, ZNF281, ZNF292, ZNF318, ZNF320, ZNF322, ZNF397, ZNF550, ZNF573, ZNF594, ZNF608, ZNF610, ZNF619, ZNF678, ZNF70, ZNF717, ZNF737, ZNF91, ZSCAN18, ZSCAN23, ZSWIM5, ZXDA, ZXDB

Column: can-22-1444_supplementary_data_2_suppsd2.xlsx-DESeq2_Context3-GeneID; can-22-1444_supplementary_data_2_suppsd2.xlsx-K2-ATF3_peaks_Context3-Gene_Name
Caption: ATF3 target genes downregulated in K2 that harbor FOXA1 peaks in RT4  Click here for additional data file
Genes (682): AARSD1, ABCA3, ABCB1, ABCC2, ABCG8, ABHD14B, ACOT1, ACOT2, ADCY5, ADPRHL1, ADRA2C, AHRR, AKNAD1, ALDH1L2, ALDH3B1, ALDH6A1, ALDH8A1, ALG14, AMOTL2, ANGPTL6, ANKRD18A, AOX1, APCDD1, APEX1, APOA2, APOBR, APPL1, ARHGAP39, ARHGEF10, ARHGEF38, ARID3A, ARRB2, ARTN, ASF1A, ASPNAT, ASPSCR1, ASRGL1, ASS1, ATF4, ATF5, ATL3, ATP1A4, AVIL, B4GALT3, B4GALT6, BAG2, BAG4, BAG6, BAIAP3, BBOF1, BCL2L2, BCL9, BEND6, BEST1, BLZF1, BMP8B, BRCC3, BRF2, BSPRY, BTN2A1, C10orf143, C12orf57, C19orf18, C1R, C1S, C1orf210, C1orf53, C1orf56, C20orf204, C6orf52, CA13, CACFD1, CACNA1A, CACNA2D2, CADM1, CAMK2N2, CAMP, CATSPERZ, CCDC17, CCDC170, CCDC183, CCDC28A, CCDC30, CCDC33, CCDC43, CCDC71, CCRL2, CD48, CDC37L1, CDC42EP5, CDC73, CDH4, CDK5R2, CEACAM19, CELF6, CES1, CFB, CFH, CGAS, CHCHD10, CHD5, CHPT1, CHRNA5, CHRNB2, CHST1, CILP, CILP2, CISH, CITED1, CLCC1, CLEC11A, CLEC18A, CLEC3B, CLEC4A, CLIC2, CMKLR2, CNTNAP3, COA6, COL12A1, COL16A1, COL18A1, COL5A3, COLEC10, CORIN, CPA4, CPLX1, CPT1C, CRACR2B, CRBN, CRELD2, CRYBB3, CSF1, CXCL3, CYP2E1, CYP2S1, CYP7B1, CYP8B1, DAGLA, DBN1, DBP, DCAF10, DDIT3, DENND4B, DET1, DIPK1B, DLK2, DLL3, DLX4, DMBT1, DMGDH, DMTN, DNAH1, DNAH10, DNM3, DOC2A, DPEP2, DPYD, DRC8, DUSP22, E2F5, EBF3, EBF4, EBLN2, EEF1B2, EFCAB8, EGFL6, EGLN2, EGR1, EGR3, EID2B, EIF1, EIF1AY, EIF1B, ELOB, ELOVL1, ENPP4, ENTPD8, EPCAM, EPHB2, EPPK1, ERMAP, ESRRB, EVX1, EXOC8, EXOSC3, EXOSC6, F3, FAM117B, FAM131A, FAM131B, FAM167B, FAM194C, FAM219A, FAM228B, FAM81A, FASN, FBP2, FCMR, FGF21, FGFR1, FICD, FOXC2, FOXE1, FOXI3, FOXL2, FRS3, FSIP1, FUT1, FZD2, G0S2, G6PD, GABARAPL1, GARIN1B, GBA2, GDAP1L1, GFPT2, GGN, GKAP1, GLI4, GLIPR1L2, GLP1R, GLRB, GLTPD2, GLYCTK, GNL3, GPANK1, GPBP1L1, GPR27, GPR35, GPR45, GPR83, GPT2, GRIN2C, GRINA, GRTP1, GSTA4, GTF2IRD2B, GTPBP2, GULP1, GZMM, HACD2, HAX1, HBA1, HBA2, HDC, HDHD2, HEMK1, HFE, HLA-A, HLA-DQB1, HMOX1, HNF4A, HOXB2, HOXB3, HOXB8, HOXB9, HOXD3, HR, HRH2, HRK, HSPA1A, HSPA5, HUWE1, IDH1, IFT74, IGDCC3, IKBKB, IL17RD, IL32, IL4I1, IMPDH2, INHA, INHBE, INPP5J, INPP5K, IPO4, IRX3, IRX4, ISL2, ITGA10, ITGA11, ITGAM, ITGAX, ITIH3, ITIH4, JAKMIP3, JDP2, JMJD4, JRK, JSRP1, JUN, KCNG2, KCNJ11, KCNK12, KCNQ1, KCNQ4, KCNT2, KCP, KIAA0513, KIF21B, KLHDC1, KLHL9, KPNA5, KRABD4, KRCC1, KRTCAP2, LAMB2, LAT2, LBX2, LCK, LCN12, LCN2, LDOC1, LGALS4, LGI2, LIF, LRGUK, LRP8, LRRC24, LRRC61, LRRC75A, LRRIQ4, LRRN1, LRRTM1, LSM10, LTB4R, LTB4R2, LTF, LY6K, LYRM2, M1AP, MAB21L4, MADCAM1, MAFG, MAGI2, MAN1C1, MAPK15, MAPT, MC1R, MDN1, MED8, MINDY1, MISP3, MNX1, MPST, MRM2, MRNIP, MROH8, MRPL53, MS4A8, MSRB3, MSX1, MTCL1, MTO1, MUC2, MYH3, MYLK4, MYO1G, MYO1H, MYO7A, MYOCD, NALF2, NAT8, NCAN, NCDN, NEK6, NETO2, NFAM1, NFKBIL1, NHSL2, NME2, NOL7, NPB, NPIPA7, NPIPB2, NPIPB9, NPL, NQO1, NR0B1, NR1I3, NRAP, NREP, NT5DC4, NTN1, NUTM2D, ODC1, OLFM2, OPLAH, OPN3, OR2A4, OSBPL10, OSGIN1, OSTM1, OTUB2, P2RX7, P2RY11, PANX2, PAQR6, PCBP3, PCDHAC1, PCDHGB5, PCK2, PCM1, PCSK1N, PCSK9, PDE5A, PDE6B, PDXP, PECR, PEX6, PFDN2, PGPEP1, PHF1, PHF7, PIANP, PIGO, PIM3, PIP5K1A, PIR, PITPNM3, PKN3, PLA1A, PLA2G7, PLD6, PLEKHG4, PLGRKT, PLIN1, PLIN4, PLIN5, PLPP5, PLPP6, PNCK, PODXL2, POGZ, POLR1E, POLR3D, POPDC2, POR, PPP1R1B, PPP1R3F, PPT1, PRDM16, PRDM6, PREX1, PRKCB, PRPF3, PRR36, PRSS1, PRSS22, PSD, PTCH2, PTGR2, PTP4A3, PUS3, PVR, PYCR1, RAB15, RAB17, RAB34, RAB3IL1, RAB40A, RABGGTB, RALGAPA1, RANBP17, RARRES2, RASIP1, RASL10A, RBPMS, RCAN2, RDH10, RDH16, RDH8, REEP1, RGL2, RIMKLA, RIMOC1, RNF187, RNPC3, RO60, RP1L1, RPL12, RPL14, RPL28, RPL3, RPL4, RPP25L, RPS12, RPS17, RPS27, RRAGD, RSPH10B, RSPH10B2, RTN4RL2, RUNDC3B, RUNX3, RWDD2A, S100A5, SALL2, SAMD12, SCARF1, SCARF2, SCG5, SCN5A, SCNN1A, SDCBP, SDE2, SEC11C, SEC63, SECTM1, SEMA3B, SEMA3F, SERTAD3, SGSM1, SHFL, SLC10A4, SLC16A1, SLC16A6, SLC22A13, SLC22A14, SLC25A21, SLC25A23, SLC25A51, SLC29A1, SLC29A2, SLC33A1, SLC45A2, SLC51B, SLC71A1, SLC9A3, SLPI, SNAPC3, SNX22, SOBP, SPATA25, SPDYA, SPESP1, SPMIP1, SPTBN5, SREBF1, SREBF2, SRGAP3, SRGN, SRXN1, SSBP3, SSC5D, SSR2, SSTR5, ST3GAL3, ST8SIA5, STEAP2, STMN3, STON1, STXBP5L, SULT2A1, SUPV3L1, SYNGR1, SYP, SYPL2, SYT15, TAGLN, TAS2R10, TATDN1, TBCC, TEN1, THNSL2, THTPA, TIMM23B, TKT, TLCD2, TLE2, TLN1, TLR9, TMEM115, TMEM139, TMEM141, TMEM145, TMEM158, TMEM234, TMEM42, TMEM53, TMEM88, TMIE, TNFSF13B, TOE1, TP53I11, TPRN, TRIM46, TRIM68, TRIP11, TRMT13, TSEN15, TSPAN1, TSPAN7, TSPYL2, TTBK1, TTLL3, TTLL7, TUBA8, TVP23C-CDRT4, TXNDC5, TYW3, UBA1, UBE2J1, UBE2W, UBXN8, UCP2, UGT1A7, UGT1A9, ULBP1, ULK2, UNKL, VEPH1, WDR26, WFIKKN1, WNT9A, WSCD1, XPOT, XYLB, YPEL1, YRDC, ZBTB7B, ZC2HC1C, ZC3H12A, ZC3HAV1L, ZCWPW1, ZFAND1, ZFP2, ZFP28, ZFP41, ZHX1-C8orf76, ZKSCAN7, ZMYND12, ZNF117, ZNF135, ZNF177, ZNF197, ZNF217, ZNF233, ZNF234, ZNF239, ZNF285, ZNF32, ZNF354C, ZNF382, ZNF417, ZNF419, ZNF429, ZNF439, ZNF460, ZNF467, ZNF470, ZNF471, ZNF486, ZNF492, ZNF496, ZNF516, ZNF540, ZNF546, ZNF548, ZNF568, ZNF569, ZNF571, ZNF575, ZNF587, ZNF621, ZNF691, ZNF696, ZNF7, ZNF736, ZNF747, ZNF776, ZNF783, ZNF836, ZNF839, ZNF843, ZNF852, ZNF879, ZNF90, ZSCAN1, ZSCAN16, ZSCAN31, ZSCAN9

Column: can-22-1444_supplementary_data_2_suppsd2.xlsx-K2-ATF3_peaks_Context3-Nearest_Ensembl
Caption: ATF3 target genes downregulated in K2 that harbor FOXA1 peaks in RT4  Click here for additional data file
Genes (678): AARSD1, ABCA3, ABCB1, ABCC2, ABCG8, ABHD14B, ACOT1, ACOT2, ADCY5, ADPRHL1, ADRA2C, AKNAD1, ALDH1L2, ALDH3B1, ALDH6A1, ALDH8A1, ALG14, AMOTL2, ANGPTL6, ANKRD18A, AOX1, APCDD1, APEX1, APOA2, APOBR, APPL1, ARHGAP39, ARHGEF10, ARHGEF38, ARID3A, ARRB2, ARTN, ASF1A, ASPNAT, ASPSCR1, ASRGL1, ASS1, ATF4, ATF5, ATL3, ATP1A4, AVIL, B4GALT3, B4GALT6, BAG2, BAG4, BAG6, BAIAP3, BBOF1, BCL2L2, BCL9, BEND6, BEST1, BLZF1, BMP8B, BRCC3, BRF2, BSPRY, BTN2A1, C10orf143, C12orf57, C19orf18, C1R, C1S, C1orf210, C1orf53, C1orf56, C20orf204, C6orf52, CA13, CACFD1, CACNA1A, CACNA2D2, CADM1, CAMK2N2, CAMP, CATSPERZ, CCDC17, CCDC170, CCDC183, CCDC28A, CCDC30, CCDC33, CCDC43, CCDC71, CCRL2, CD48, CDC37L1, CDC42EP5, CDC73, CDH4, CDK5R2, CEACAM19, CELF6, CES1, CFB, CFH, CGAS, CHCHD10, CHD5, CHPT1, CHRNA5, CHRNB2, CHST1, CILP, CILP2, CISH, CITED1, CLCC1, CLEC11A, CLEC18A, CLEC3B, CLEC4A, CLIC2, CMKLR2, CNTNAP3, COA6, COL12A1, COL16A1, COL18A1, COL5A3, COLEC10, CORIN, CPA4, CPLX1, CPT1C, CRACR2B, CRBN, CRELD2, CRYBB3, CSF1, CXCL3, CYP2E1, CYP2S1, CYP7B1, CYP8B1, DAGLA, DBN1, DBP, DCAF10, DDIT3, DENND4B, DET1, DIPK1B, DLK2, DLL3, DLX4, DMBT1, DMGDH, DMTN, DNAH1, DNAH10, DNM3, DOC2A, DPEP2, DPYD, DRC8, DUSP22, E2F5, EBF3, EBF4, EBLN2, EEF1B2, EFCAB8, EGFL6, EGLN2, EGR1, EGR3, EID2B, EIF1, EIF1AY, EIF1B, ELOB, ELOVL1, ENPP4, ENTPD8, EPCAM, EPHB2, EPPK1, ERMAP, ESRRB, EVX1, EXOC8, EXOSC3, EXOSC6, F3, FAM117B, FAM131A, FAM131B, FAM167B, FAM194C, FAM219A, FAM228B, FAM81A, FASN, FBP2, FCMR, FGF21, FGFR1, FICD, FOXC2, FOXE1, FOXI3, FOXL2, FRS3, FSIP1, FUT1, FZD2, G0S2, G6PD, GABARAPL1, GARIN1B, GBA2, GDAP1L1, GFPT2, GGN, GKAP1, GLI4, GLIPR1L2, GLP1R, GLRB, GLTPD2, GLYCTK, GNL3, GPANK1, GPBP1L1, GPR27, GPR35, GPR45, GPR83, GPT2, GRIN2C, GRINA, GRTP1, GSTA4, GTF2IRD2B, GTPBP2, GULP1, GZMM, HACD2, HAX1, HBA1, HBA2, HDC, HDHD2, HEMK1, HLA-A, HLA-DQB1, HMOX1, HNF4A, HOXB2, HOXB3, HOXB8, HOXB9, HOXD3, HR, HRH2, HRK, HSPA1A, HSPA5, HUWE1, IDH1, IFT74, IGDCC3, IKBKB, IL17RD, IL32, IL4I1, IMPDH2, INHA, INHBE, INPP5J, INPP5K, IPO4, IRX3, IRX4, ISL2, ITGA10, ITGA11, ITGAM, ITGAX, ITIH3, ITIH4, JAKMIP3, JDP2, JMJD4, JRK, JSRP1, JUN, KCNG2, KCNJ11, KCNK12, KCNQ1, KCNQ4, KCNT2, KCP, KIAA0513, KIF21B, KLHDC1, KLHL9, KPNA5, KRABD4, KRCC1, KRTCAP2, LAMB2, LAT2, LBX2, LCK, LCN12, LCN2, LDOC1, LGALS4, LGI2, LIF, LRGUK, LRP8, LRRC24, LRRC61, LRRC75A, LRRIQ4, LRRN1, LRRTM1, LSM10, LTB4R, LTB4R2, LTF, LY6K, LYRM2, M1AP, MAB21L4, MADCAM1, MAFG, MAGI2, MAN1C1, MAPK15, MAPT, MC1R, MDN1, MED8, MINDY1, MISP3, MNX1, MPST, MRM2, MRNIP, MROH8, MRPL53, MS4A8, MSRB3, MSX1, MTCL1, MTO1, MYH3, MYLK4, MYO1G, MYO1H, MYO7A, MYOCD, NALF2, NAT8, NCAN, NCDN, NEK6, NETO2, NFAM1, NFKBIL1, NHSL2, NME2, NOL7, NPB, NPIPA7, NPIPB2, NPIPB9, NPL, NQO1, NR0B1, NR1I3, NRAP, NREP, NT5DC4, NTN1, NUTM2D, ODC1, OLFM2, OPLAH, OPN3, OR2A4, OSBPL10, OSGIN1, OSTM1, OTUB2, P2RX7, P2RY11, PANX2, PAQR6, PCBP3, PCDHAC1, PCDHGB5, PCK2, PCM1, PCSK1N, PCSK9, PDE5A, PDE6B, PDXP, PECR, PEX6, PFDN2, PGPEP1, PHF1, PHF7, PIANP, PIGO, PIM3, PIP5K1A, PIR, PITPNM3, PKN3, PLA1A, PLA2G7, PLD6, PLEKHG4, PLGRKT, PLIN1, PLIN4, PLIN5, PLPP5, PLPP6, PNCK, PODXL2, POGZ, POLR1E, POLR3D, POPDC2, POR, PPP1R1B, PPP1R3F, PPT1, PRDM16, PRDM6, PREX1, PRKCB, PRPF3, PRR36, PRSS1, PRSS22, PSD, PTCH2, PTGR2, PTP4A3, PUS3, PVR, PYCR1, RAB15, RAB17, RAB34, RAB3IL1, RAB40A, RABGGTB, RALGAPA1, RANBP17, RARRES2, RASIP1, RASL10A, RBPMS, RCAN2, RDH10, RDH16, RDH8, REEP1, RGL2, RIMKLA, RIMOC1, RNF187, RNPC3, RO60, RP1L1, RPL12, RPL14, RPL28, RPL3, RPL4, RPP25L, RPS12, RPS17, RPS27, RRAGD, RSPH10B, RSPH10B2, RTN4RL2, RUNDC3B, RUNX3, RWDD2A, S100A5, SALL2, SAMD12, SCARF1, SCARF2, SCG5, SCN5A, SCNN1A, SDCBP, SDE2, SEC11C, SEC63, SECTM1, SEMA3B, SEMA3F, SERTAD3, SGSM1, SHFL, SLC10A4, SLC16A1, SLC16A6, SLC22A13, SLC22A14, SLC25A21, SLC25A23, SLC25A51, SLC29A1, SLC29A2, SLC33A1, SLC45A2, SLC51B, SLC71A1, SLC9A3, SLPI, SNAPC3, SNX22, SOBP, SPATA25, SPDYA, SPESP1, SPMIP1, SPTBN5, SREBF1, SREBF2, SRGAP3, SRGN, SRXN1, SSBP3, SSC5D, SSR2, SSTR5, ST3GAL3, ST8SIA5, STEAP2, STMN3, STON1, STXBP5L, SULT2A1, SUPV3L1, SYNGR1, SYP, SYPL2, SYT15, TAGLN, TAS2R10, TATDN1, TBCC, TEN1, THNSL2, THTPA, TIMM23B, TKT, TLCD2, TLE2, TLN1, TLR9, TMEM115, TMEM139, TMEM141, TMEM145, TMEM158, TMEM234, TMEM42, TMEM53, TMEM88, TMIE, TNFSF13B, TOE1, TP53I11, TPRN, TRIM46, TRIM68, TRIP11, TRMT13, TSEN15, TSPAN1, TSPAN7, TSPYL2, TTBK1, TTLL3, TTLL7, TUBA8, TVP23C-CDRT4, TXNDC5, TYW3, UBA1, UBE2J1, UBE2W, UBXN8, UCP2, UGT1A7, UGT1A9, ULBP1, ULK2, UNKL, VEPH1, WDR26, WFIKKN1, WNT9A, WSCD1, XPOT, XYLB, YPEL1, YRDC, ZBTB7B, ZC2HC1C, ZC3H12A, ZC3HAV1L, ZCWPW1, ZFAND1, ZFP2, ZFP28, ZFP41, ZHX1-C8orf76, ZKSCAN7, ZMYND12, ZNF135, ZNF177, ZNF197, ZNF217, ZNF233, ZNF234, ZNF239, ZNF285, ZNF32, ZNF354C, ZNF382, ZNF417, ZNF419, ZNF429, ZNF439, ZNF460, ZNF467, ZNF470, ZNF471, ZNF486, ZNF492, ZNF496, ZNF516, ZNF540, ZNF546, ZNF548, ZNF568, ZNF569, ZNF571, ZNF575, ZNF587, ZNF621, ZNF691, ZNF696, ZNF7, ZNF736, ZNF747, ZNF776, ZNF783, ZNF836, ZNF839, ZNF843, ZNF852, ZNF879, ZNF90, ZSCAN1, ZSCAN16, ZSCAN31, ZSCAN9
